Paper: PMC12358618 (part 1 of 3)
Gene lists read by software from the paper's tables and supplementary files (Rummagene). Names were converted to human gene symbols, whatever the organism studied; row order is not kept.

Column: 41598_2025_15242_MOESM1_ESM.xlsx-MEgrey60-ensembl_gene_id
Genes (237): BOLA2B, GPR32, ADAM7, OR4D10, SLX4IP, COX6B2, EIF4G1, SEPTIN14, POFUT2, CNTN6, KRTAP6-2, GHSR, PSORS1C2, FCER1G, KLK3, ZNF674, GVQW3, PANX3, SETBP1, RPS20, CAP1, ADRM1, SEMA6D, TBC1D1, SAMD10, ANKS1A, GNB2, TCAF2, TAAR8, ZNF486, KYAT1, ZNF85, SLC35A2, STK32B, LHB, GGA3, ENO1, LDHAL6A, NRTN, SUPT3H, SIX5, WDR45, OPN1MW, NPHS2, KRTAP10-9, PTCD3, EEF1G, MRPS34, CCDC60, CCDC144A, FAM13C, OR9H1, OXER1, C5orf47, PEA15, CNNM3, ODF4, EXO1, PSMD6, OR7G2, UBA52, USP6, ARID1B, MPZL1, RAD9A, HR, SCAP, SAV1, TNNT2, ZNF732, BATF3, LXN, ZNF595, ACP7, SLC25A15, ZNF93, DRP2, CHLSN, CELF6, TIMP2, RCL1, DPM3, CLDN16, SETD9, PRSS56, SPANXN5, HRG, PABPC3, TFAP4, CKS2, ZNF675, DMC1, IGF1, CEP120, IRX1, ZNF479, FMO1, IL24, KRTAP21-1, ARGFX, LOXL2, GAPT, H4C6, SLC38A6, POU3F1, KRTAP6-3, SLC5A6, B3GNT5, ZNF778, USP28, OR7G1, DCAF8L2, ZNF99, RNF180, PFDN2, AHCY, ZNF446, DNAJC16, ZNF616, MRPS17, SIVA1, WNT5B, DNAJB5, BCL2L11, CYP2B6, PNPLA7, HCN4, RAB7A, XRCC2, OR51G1, CDX1, SCN4A, CBLL2, SEBOX, ZNF37A, C6orf141, ZNF714, REG4, PIH1D2, GIN1, CBX7, INHBA, SIL1, LRRC27, NPM3, KCTD21, KRTAP13-4, SERPINB4, CCDC107, XIRP1, MCOLN3, ALOX12, FXYD4, RRH, FCN3, A4GALT, F2RL3, OR5H1, CEACAM20, LOC112267897, RUFY4, IL36B, ZNF737, DRC11, CTPS2, TSPYL6, UNCX, ZNF735, SMIM29, SIGLEC6, RIC8A, ZNF34, ZNF626, KRTAP4-1, ZNF519, ACTN3, SLC9A4, ALS2CL, PCDH18, RGSL1, CYP4A11, ZNF169, FSD2, EFCAB10, ADIPOR1, OR52K2, DEFB132, ZNF843, C12orf60, GFRA3, UGDH, TTI1, MRPS16, CLK3, BLOC1S1, ACBD6, ELF2, DMKN, MYDGF, ANAPC11, SUGT1, PNPLA5, STAC, C1QL4, ANKS6, SLC18A3, OR5A1, CYP3A4, METTL25B, HES4, TEX12, TKFC, ZNF728, ZNF257, IYD, GSR, RAD51AP2, TMEM82, DLK1, RNF40, SLC14A2, EMILIN3, MEIG1, HEMK2, OR1D2, CFAP184, ZNF552, PHLDB2, BCL2L15, SOX12, SLC52A2, OR52I1, WDR97, MMP15, PMVK, YARS2, RTP3

Column: 41598_2025_15242_MOESM1_ESM.xlsx-MEgrey60-hgnc_symbol
Genes (252): ZNF552, RAD9A, RRH, RNF180, GVQW3, PCDH18, ZNF479, RIC8A, SLC52A2, HEMK2, DRC11, KRT34, DNAJC16, LHB, CLDN16, CCDC144A, ARID1B, SAV1, PMVK, F2RL3, KRTAP4-1, ZNF446, SLC25A15, CTPS2, ZNF486, PHLDB2, RUFY4, FXYD4, EXO1, OR5A1, PCDHB8, IGF1, KRTAP6-3, DMC1, OR52I1, RAB7A, UNCX, SIGLEC6, ZNF616, ZNF735, CHLSN, SETBP1, MMP15, POFUT2, KRTAP4-7, CYP2B6, HCN4, CEACAM20, FCN3, CNNM3, TTI1, GIN1, LRRC27, XIRP1, SLC5A6, H4C6, EFCAB10, GGA3, ALOX12, PRSS56, XRCC2, SIX5, INHBA, TIMP2, TBC1D1, LXN, SIL1, PABPC3, CFAP184, SUPT3H, TCAF2, BCL2L15, PSMD6, SCN4A, YARS2, CDX1, RGSL1, UGDH, NPM3, SLC35A2, MRPS17, B3GNT5, PANX3, DEFB4A, ZNF99, OR52K2, RTP3, DEFB132, C5orf47, TMEM82, STK32B, CEP120, ANKS1A, SMIM29, TAS2R46, ACTN3, NPHS2, ZNF675, CYP4A11, ZNF714, ZNF93, HRG, TNNT2, RTP1, ZNF778, ZNF732, MYDGF, ALS2CL, TSPYL6, RNF40, CBX7, SEBOX, GAPT, RCL1, GNB2, USP28, ZNF85, WNT5B, GPX5, SLX4IP, ELF2, SLC38A6, PNPLA5, ANKS6, OXER1, ZNF728, TEX12, KCTD21, ZNF496, ZNF674, ADRM1, EMILIN3, MEIG1, CCDC60, SEMA6D, CKS2, DMKN, TAAR8, KRTAP21-1, ACP7, ZNF37A, SLC14A2, IYD, ZNF546, HES4, OR51G1, FCER1G, WDR97, CAP1, DCAF8L2, SUGT1, CYP3A4, COX6B2, OR7G2, ZNF34, SERPINB4, OR9H1, KYAT1, PFDN2, IRX1, ACBD6, ZNF519, KRTAP9-8, ODF4, CELF6, ADIPOR1, PNPLA7, RAD51AP2, GFRA3, LRRC37A2, KRTAP10-9, SEPTIN14, SPANXN5, BATF3, IL36B, OR5H1, ANAPC11, METTL25B, MCOLN3, WDR45, AHCY, SIVA1, BCL2L11, NRTN, RPS20, KLK3, REG4, C1QL4, MPZL1, MRPS16, HHAT, DRP2, DPM3, IL24, SETD9, GSR, LDHAL6A, STAC, ZNF705G, CNTN6, PEA15, PIH1D2, SAMD10, CCDC107, DNAJB5, BOLA2B, TFAP4, ARGFX, EEF1G, KRTAP13-4, PTCD3, ZNF169, ZNF737, POU3F1, KRTAP6-2, SCAP, MUC6, CBLL2, ADAM7, DLK1, TAS2R9, MRPS34, ZNF843, EIF4G1, SLC18A3, SOX12, OSCAR, C6orf141, FMO1, ACBD4, OR4D10, ZNF626, TKFC, C12orf60, GPR32, OR1D2, ZNF595, OR7G1, FSD2, UBA52, LOXL2, SLC9A4, FAM13C, USP6, ENO1, CLK3, ZNF257, HR, OPN1MW, GHSR, PSORS1C2, BLOC1S1

Column: 41598_2025_15242_MOESM1_ESM.xlsx-MElightyellow-ensembl_gene_id
Genes (115): ANTKMT, ZNF600, PRKG1, IL34, CDH4, GPS1, RNF213, CRIP2, DLL3, KIF12, UPF3A, KCNK3, GPR173, CPSF6, PNMT, FMNL1, PLOD3, THTPA, MAP1LC3A, HRK, KLHL35, NPTXR, GOLT1A, SPEF1, PTGER3, SYT17, RTP5, ZNF621, SEZ6, MAGED4B, FAM53C, ACOT1, MZT2B, KLK5, NPBWR1, MEIS3, ZCCHC12, CHN2, PDE2A, IGSF10, ERFE, CLDND2, SLC16A2, SUV39H1, ATP2B4, GP1BB, GALNT18, TMEM160, GUK1, CCDC85C, RAP2B, PLPPR3, PGAM5, CPLX3, CFAP251, NDNF, GPR153, RGS8, YPEL1, PRIM2, AJM1, NNAT, FOXRED2, AARSD1, RGS14, LDAF1, PNCK, MCAT, GSG1L, ST6GALNAC6, PRKCD, AMPD3, JPT1, MEGF6, LLPH, CX3CL1, RAPGEF4, CELF5, GPRIN1, LLGL2, ZNF20, SLIT3, RBMX, DIO2, MAMLD1, STUM, SLC25A23, NUDT5, ZBTB8B, THPO, GUCA2B, THRA, ICAM5, PPM1J, M1AP, DNAJC12, MAST3, STIM1, GUCA1A, ZNF619, SAMD3, ZDHHC14, CADM1, SCAF1, DGCR6L, LINGO3, MECR, PPM1M, PLPPR2, RAPGEF3, FAM149A, ANAPC15, PTHLH, PID1, ZMYND19

Column: 41598_2025_15242_MOESM1_ESM.xlsx-MElightyellow-hgnc_symbol
Genes (124): KLHL35, SEZ6, AJM1, PLPPR2, GREM1, JPT1, RTP5, PRKCD, FMNL1, THRA, FOXRED2, PPM1J, STUM, GPR173, GOLT1A, PTGER3, CX3CL1, IL34, MECR, SLC16A2, THTPA, GPS1, NNAT, ATP2B4, PNMT, RGS14, MAP1LC3A, PNCK, GPR153, ZBTB8B, KLK5, ANAPC15, ST6GALNAC6, ACOT1, CDH4, NUDT5, LLGL2, MAMLD1, GP1BB, GUCA1A, GPRIN1, CFAP251, CCDC85C, PLPPR3, MAST3, RAPGEF3, CELF5, RAP2B, STIM1, M1AP, LINGO3, DGCR6L, LLPH, CPNE6, PGAM5, SCAF1, PPM1M, MZT2B, SAMD3, SUV39H1, SLC25A23, ZCCHC12, CPSF6, SYT17, CRIP2, MEGF6, KCNK3, PLOD3, DIO2, LY6H, MAGED4B, DLL3, UPF3A, RBMX, DOC2B, TMEM160, ERFE, CADM1, HRK, TFPT, ZNF20, ZNF600, PTHLH, CALB2, ANTKMT, ZNF619, DNAJC12, PDE2A, KIF12, FAM53C, RNF213, ICAM5, CHN2, NPBWR1, RAPGEF4, GALNT18, LDAF1, CAST, CLDND2, NLGN2, NPTXR, PID1, YPEL1, ZMYND19, PRIM2, AMPD3, FAM149A, IGSF10, THPO, RGS8, ZDHHC14, MCAT, AARSD1, NDNF, SPEF1, GUK1, GSG1L, MEIS3, PRKG1, ZNF621, GUCA2B, CPLX3, EHMT2, SLIT3

Column: 41598_2025_15242_MOESM1_ESM.xlsx-MEgreenyellow-ensembl_gene_id
Genes (262): ROR2, METTL17, KLHL20, TMC2, P2RX2, ROBO3, GPBAR1, TIGD1, JAK3, CFAP95, CHD8, SLC5A2, SPATA12, PRSS57, OR2V2, RSPH10B, CASS4, RHO, RHBDD3, PTRH1, MCIDAS, DHRS2, ZBTB45, KLK2, C1QTNF8, LRG1, CHD1, ARHGAP40, TUG1, RBBP8, DPM2, UTP6, ADAM17, LEMD3, SPEM2, OPRPN, LAMC1, LAMP3, TERT, FDXR, KRTAP20-3, LRRC8E, VENTX, PRR23C, SPMIP9, SMIM15, SMIM9, KRTAP19-2, HDAC2, EPS15L1, DLX3, ADORA2B, NAALADL2, MASP2, CYP7A1, BSX, KIF11, RPS21, GSDMA, ALG11, TMPRSS9, RNF212B, LYZL2, CHRNA2, RFX2, SLC30A2, MYG1, IRX5, ACTRT2, LCE2C, MUC21, TYR, MFSD6, FAM151A, PEX10, WDR93, GH1, HTR2B, KLRK1, TK1, C12orf57, COL6A5, LYPD3, BMX, SRPK1, TSPOAP1, TBC1D28, HMGB4, LCNL1, ERAP2, GSG1, TRIM7, CASZ1, ANKRD63, CATSPERZ, AGR3, IDE, CPA2, CDH11, POU6F2, ZBTB11, SCO2, RCE1, C10orf62, KRT9, PROB1, PPOX, SRPRB, BICDL2, ZNF823, KHDC1, ZNF639, RUSC1, C11orf91, EXD1, GPR148, KRT80, PRAMEF20, UQCC3, OR6T1, CCDC178, SULT2B1, PRPF38A, PRR14, KRT35, PITX2, ARTN, JMJD8, VWCE, OCM2, CCL1, TMEM89, ADRB3, NPPB, SYDE1, MVK, EPPK1, KRTAP21-2, BTBD16, GUCY2D, TMEM198, TNP2, CST9, HNF1A, PAX8, CD1D, NINJ1, JPH3, FFAR4, LCE1A, FANCA, NR2E3, UBL4B, TSPY2, ZNF207, GPA33, A4GALT, N4BP2L2, ZNF226, BHLHE40, ACTL7A, PRKD1, IDI2, SMPDL3B, MZF1, CTNND1, SPINK1, DIO1, IRX4, GPR55, RSAD1, C22orf23, ZC3H4, USP36, GRHL3, CPNE1, MKS1, CPN1, NPHS1, CACNA1F, NTNG2, OR5C1, NIN, SNAPC2, PIK3R5, TPCN2, BORCS6, JAM2, HEPACAM2, BAHD1, AMPD2, ANO2, PTMS, WRN, METTL22, LOXHD1, OR5L1, CHMP7, CCL17, CXCR6, COPS7A, ZNF800, MSANTD4, TOP3B, ZNF345, OTOG, GLOD5, C2CD4D, OR13J1, OR4X1, SIN3B, TMEM141, SHOX2, CLEC1B, OR52W1, LHX8, TM4SF5, E2F7, IQCF2, ALG13, LAMB4, TLX2, AFG1L, SLC7A3, CCDC179, FUT7, FZD4, NPY2R, LYNX1, NPY4R, BEND4, PRPF38B, CCNP, IL1RAPL1, FOXS1, FRMPD1, RPP25L, OR7A10, HORMAD2, CIMIP1, OR7D4, PIP, ISX, CDIN1, DPCD, MARVELD1, PLA2G2C, ELF5, DMTF1, HSD17B2, TG, GJB7, PRSS8, KRTAP5-8, CST1, ASPDH, FAM25A, LCE3B, DTX1, CYP4F22, SALL4, ZNF841

Column: 41598_2025_15242_MOESM1_ESM.xlsx-MEgreenyellow-hgnc_symbol
Genes (282): OR5L1, AFG1L, CPA2, NIN, TSPOAP1, LCNL1, OR4X1, ALG11, ANO2, BAG6, MZF1, PIK3R5, MCIDAS, KRTAP5-6, JMJD8, CTNND1, CCL17, TYR, C12orf57, SMPDL3B, TRIM7, SHOX2, RUFY1, MRPS12, GPR55, OR2V2, ERAP2, CATSPERZ, DMTF1, KRT80, GSG1, TMEM198, ASPDH, TMEM141, SLC30A2, VWCE, SRPRB, IRX5, PEX10, KRTAP5-8, OR5C1, OR13J1, ADAM17, RFX2, KIF11, C1QTNF8, AGR3, CDIN1, ZNF226, ELF5, GUCY2D, ROBO3, ARHGAP40, TK1, PTMS, LAMP3, UQCC3, EXD1, KRTAP19-2, PODNL1, JPH3, ARTN, SPINK1, PRAMEF5, SYDE1, ACTL7A, CPNE1, SALL4, GJB7, LAMB4, UTP6, RPS21, NPPB, KLRK1, LCE2C, FRMPD1, GPA33, BAHD1, CCDC179, HEPACAM2, PLA2G2C, OPRPN, CHMP7, CASS4, ZNF823, TBC1D28, PRPF38A, ZNF639, RUSC1, LYPD3, KRTAP20-3, BSX, LCE3B, DIO1, WDR93, BEND4, FGF11, CYP7A1, C11orf91, NPY2R, LRG1, OR52E2, LOXHD1, IDI2, LYNX1, IDE, OR7A10, OR6T1, CACNA1F, SIN3B, MFSD6, GSDMA, TUG1, NR2E3, CLEC1B, USP36, MSANTD4, IL1RAPL1, FAM151A, CCDC178, CST1, ZC3H4, ZNF345, DHRS2, CASZ1, LEMD3, FANCA, MKS1, IRX4, PITX2, PRPF38B, WRN, COPS7A, POU6F2, VENTX, MYG1, EPS15L1, SLC7A3, ADORA2B, METTL22, PTRH1, MUC21, P2RX2, ZAP70, MVK, KRTAP2-4, SULT2B1, CFAP95, CHD1, GPR148, ZBTB45, CIMIP1, DLX3, PRSS57, HORMAD2, AANAT, GPR20, ZNF207, TSPY2, PRR14, CHRNA2, FOXS1, TM4SF5, OR7D4, PRKD1, CHD8, TMC2, SMIM9, RSPH10B, METTL17, KRT39, KRT9, CCNP, FFAR4, LCE1A, C10orf62, TG, SPEM2, DPM2, PIP, TOP3B, IQCF2, ZNF800, ZNF841, TMEM42, KRTAP4-5, PAX8, DPCD, CST9, AMPD2, NPY4R, N4BP2L2, SRPK1, KRT35, MED18, DTX1, NAALADL2, RSAD1, FUT7, SMIM15, HTR2B, GRHL3, KRTAP21-2, MARVELD1, KLK2, SPATA12, PRAMEF20, KLHL20, CCL1, JAM2, PRAMEF8, RBBP8, TLX2, SCO2, CYP4F22, CPN1, RHBDD3, SLC5A2, LYZL2, CD1D, C2CD4D, OCM2, RHO, TIGD1, OR52W1, EPPK1, SPMIP9, RPP25L, E2F7, LAMC1, OR8J1, JAK3, TNNI2, COL6A5, BMX, PRR23C, HSD17B2, TMPRSS9, GH1, HNF1A, NPHS1, ZNF558, TMEM89, GPBAR1, CXCR6, PPOX, ADRB3, BORCS6, PROB1, ISX, NTNG2, C22orf23, BHLHE40, FZD4, FDXR, PRSS8, LRRC8E, TPCN2, TNP2, ACTRT2, BTBD16, ZBTB11, DDX51, FAM25A, HDAC2, BICDL2, SNAPC2, OTOG, ALG13, LHX8, GLOD5, UBL4B, RNF212B, CDH11, HMGB4, NINJ1, RCE1, KHDC1, ANKRD63, TERT, ROR2, MASP2

Column: 41598_2025_15242_MOESM1_ESM.xlsx-MEmidnightblue-ensembl_gene_id
Genes (140): ANAPC2, NEIL1, STX16, MAN1A1, HSF4, MROH1, STRN, DYNLRB1, MICAL3, ZNF221, CDK5RAP3, RNPC3, NRAS, ARHGEF4, PRMT7, PPP6R3, PIP4P1, GAS6, CEP164, VPS39, LTO1, FARS2, CCDC90B, MARCHF1, RAD52, MYL12B, CYB5D2, ZNF814, PLCG1, DERL1, STK36, CATSPER2, ECT2, TNFRSF19, HYDIN, DIP2C, CTIF, OBSL1, VWA3A, ZNF445, TMEM101, OSBPL7, ATXN7L1, CFAP46, DSCAM, MARK3, SNRNP70, DIS3L2, ALG1L2, SPG7, NINL, MEGF8, PASK, AKT2, SDCBP, ANKRD23, C2orf92, DLST, CCDC57, DPP7, DELE1, NUP210, CHFR, SRSF5, VPS16, UCHL3, AFDN, NFASC, TRMT44, SNRNP35, FAM193A, ZNF853, TAMM41, UNC13B, FAM53B, GRIPAP1, RCN1, STAG3, TIMM10B, BCO2, SLC22A3, RNF148, ALMS1, AMMECR1, B4GALNT3, TAF1D, ACSM1, EMILIN1, ADSL, B3GNT6, HOOK2, POGZ, MRPL57, CDKN2AIP, ADCY3, COG2, PRMT1, KAT6A, TNFRSF25, RAP1GAP, ZNF782, TSC2, ANP32D, CCDC183, COA5, GNG10, JMJD7, STX17, C1orf53, ZNF71, STH, L3MBTL2, ZNF607, DTX3, SHC2, PSMA2, A4GALT, UBE2L3, LUC7L, TNRC6A, MINDY4, MCF2L, RSPO3, ATP9B, SMARCC2, DNAH1, HDAC10, ST8SIA5, USP4, SIGLEC16, MTPAP, WDR59, ZNF827, CDC42BPB, TTC21A, ALG1, CCNL2, ACYP1, NANOG, COL28A1

Column: 41598_2025_15242_MOESM1_ESM.xlsx-MEmidnightblue-hgnc_symbol
Genes (154): CDC42BPB, YWHAE, CEP164, VPS39, ZNF607, ATXN7L1, ZNF221, SNRNP70, GRIPAP1, VWA3A, ARHGEF4, CTIF, DLST, EMILIN1, BAHCC1, TIMM10B, ANKRD23, GOLGA6L9, ST8SIA5, FARS2, GNG10, STX16, LTO1, AFDN, TBC1D3B, STX17, NINL, OSBPL7, ZNF853, ACSM1, RSPO3, MROH1, TMEM101, ZNF71, SRSF5, DERL1, STK36, ADAMTS13, UCHL3, ANKRD36B, STAG3, FAM193A, TBCD, PIP4P1, NEIL1, DPP7, ECT2, FAM86B1, HSF4, MAN1A1, ZNF827, ZNF782, TNFRSF25, SDCBP, KAT6A, WDR59, DNAH1, CDK5RAP3, POGZ, MCF2L, NRAS, HDAC10, L3MBTL2, MINDY4, SNRNP35, SPG7, MRPL57, AMMECR1, RAP1GAP, ACYP1, MARK3, ZNF445, C1orf53, SIGLEC16, CCDC57, SHC2, ATP9B, DELE1, NAP1L4, OBSL1, HLA-DRB3, COA5, ZNF814, ALG1, MEGF8, COG2, PRMT1, NFASC, C2orf92, DIP2C, DSCAM, MICAL3, CDKN2AIP, TTC21A, MTPAP, UBE2L3, PPP6R3, PLEKHM1, ADSL, DYNLRB1, NUP210, ALG1L2, B3GNT6, STRN, RAD52, COL28A1, ANP32D, CCDC183, TNFRSF19, RNF148, PLCG1, STH, LUC7L, TSC2, HYDIN, SMARCC2, PRMT7, FAM53B, TRMT44, TAF1D, SLC22A3, TNRC6A, HOOK2, PCDHB12, RNPC3, ACCS, ADCY3, ANAPC2, B4GALNT3, DIS3L2, CYB5D2, PASK, PSMA2, CHFR, MYL12B, TAMM41, MARCHF1, NANOG, CFAP46, ALMS1, CCDC90B, GAS6, VPS16, AKT2, UNC13B, CATSPER2, USP4, DTX3, BCO2, PCDHB11, JMJD7, CCNL2, SMPD4, RCN1

Column: 41598_2025_15242_MOESM1_ESM.xlsx-MEgreen-ensembl_gene_id
Genes (698): FYB1, MPI, LIPG, NUPR1, APBB1IP, ARHGAP45, ABHD5, GMIP, PDLIM1, WNT7A, CD33, ZNF223, C1S, SLC7A10, DOK4, TLR2, ANO6, BST2, STAT5A, CD84, BACE2, SIGLEC8, EPSTI1, FCGR2A, TLR7, NIBAN1, SLC6A1, S100A12, PLIN2, APOL4, GPR84, CMTM6, DEF6, LIMK2, LAT2, IL17RA, SAMD4A, FLI1, SLITRK4, CEACAM1, ABI3, MFSD2A, PLP2, SP140L, SH3TC1, CASP5, FES, TEK, IGFLR1, B4GALT4, TFPI2, ZC3HAV1, NKX3-1, KLHL6, LYVE1, THEMIS2, PDLIM4, ZFP36L1, SLC50A1, HLA-G, GNAI2, CDK2, TNIP2, KCNN4, TNFAIP2, KLF12, WNK3, PIM1, GNA14, DNAJB11, DERL2, ITPRIPL2, PDPN, HLA-E, GIMAP2, MDGA2, IL1RN, SIGLEC1, HLA-DRA, TFEC, S100A8, LGALS3, TNFRSF10C, BCL6B, KIAA0319, SELE, NAMPT, TRIM34, CASP10, CEBPB, CARD16, MCOLN2, CHI3L1, IFIH1, CD53, COLGALT1, MAP3K8, WRAP53, FCGR3A, SLC16A3, BCL2A1, CCNL1, ADAMTS1, DSC2, NRROS, AOAH, TNFRSF1B, IL6, BCL3, IL10RB, S1PR3, ITPR3, GPAM, TP53, RHOH, PTPN7, MYO7A, PARVG, NFKB2, PTX3, FAM184B, S100A16, BRAF, MFNG, HMOX1, TMPRSS3, CHI3L2, PECAM1, THBD, BAZ1A, FLVCR2, RIPK2, NFE2, PPP1R18, BIN2, NXT1, ZNF709, RAB20, IL4R, LRRC75B, TMEM119, RNASE3, TRAPPC12, LCP2, PML, GBP2, RDH10, SHC1, SLAMF8, PLEK, MLKL, PRKCG, FZD5, SLC43A3, CCL8, GALNT2, CCL2, ITPKC, VWA1, RGS16, CMTM7, GPX1, RBM47, VASN, CXCL2, ZC3H12D, SLC15A3, GPRC5A, ELK3, MICB, CXCL8, LTBR, IL1B, PFKFB3, CEP55, LPAR6, SLC2A5, WASF3, MELK, MICU1, TMEM176B, WFDC1, PAPSS2, SAMD9L, SLC1A5, NGFR, HIP1R, PLA1A, EMP1, DLL4, CYTH4, DDX39A, LPAR5, IL1A, TAGLN2, VAMP8, IL18R1, GBP3, CASP4, OR8B4, SLC7A7, SLC4A1, COX15, RAD54B, HDAC5, LIMS1, RHAG, ROM1, CARD8, VSIG4, DTNA, ITGA5, DUSP7, SIPA1, RELA, GRIK1, EPM2A, SOCS3, MPP3, LCK, F13A1, ZC4H2, CXCL9, TPST1, TEAD4, PIEZO1, RPLP0, BCAS3, CLCF1, NEUROD6, SQOR, PCDH12, PLPP4, OASL, SERPINE1, VASP, CDV3, NFKB1, RCSD1, GCH1, ZNF662, IRF1, NCF1, FSTL3, SALL2, SIGLEC10, TRIM22, HLA-DQB2, LCP1, A4GALT, TOR4A, IFI30, ITGB2, ADAMTS9, MYH9, LAMC2, P2RY6, IFI16, RSAD2, CXCL10, VCAM1, CMTM3, KYNU, GADD45B, S100A3, RUNX1, TGFB1, MSR1, SLA, NCKAP1L, MAP2K3, ARID5A, SLAMF1, FNDC3B, TRAF3IP2, CD300LF, PYGL, USP18, PLAC8, HAVCR2, LST1, C19orf38, CYTL1, NTRK2, MT1M, EBI3, CARD6, CXCL11, MYD88, ITGAM, MR1, EIF4A1, TNFAIP3, FPR1, IL1R1, STAT1, SOD2, SERPINH1, BTK, MTTP, C1orf162, MT1A, PLCG2, IL15RA, HPGDS, CDKN1A, RIN3, FABP5, LYN, DSE, STAB1, TNIP3, RGS5, GPR160, PTPN6, TMEM106A, HELB, SPIN3, CD40, IFI44L, CXCL3, HMGA1, DENND2D, HERC6, VAV1, ADAMTSL4, C3orf18, PXDC1, DENND3, CALHM6, CSK, CD44, METRNL, ANGPTL4, OLFM4, SAA4, RAB32, TGIF1, VWA8, SPI1, SIGLEC14, LY96, AQP9, CGAS, APOC1, PIK3CG, ADAP2, ADGRG7, PARP12, SNRPA, F3, LCN2, IFITM1, NLRC5, ZNF106, CPVL, PARP9, ANXA5, MARCHF3, CD48, CST7, COQ8B, DTX3L, PHF11, FOS, H1-5, SLC39A1, SPP1, TGFBI, MYO1G, HERC5, SINHCAF, RGS1, TM4SF1, VWA5A, BIRC3, TNFRSF12A, GMFG, ARL3, NCOA2, CLDN5, KCNIP3, NCF4, TLR1, OR51L1, DOCK2, IRF8, MT1E, ALDH16A1, EFR3B, FNDC5, ANXA2, CASP1, NXPH3, FERMT3, MYL12A, HHEX, OAS1, CDK1, ARHGAP30, IKZF1, CSF1R, ETV7, APOL6, DBP, ERBB4, FBXO6, MYC, HGF, CNN1, YBX3, SCN2B, ALOX5AP, CNN2, IL18BP, HLA-C, SLC11A1, TRIM47, CDCP1, ADORA3, DEPP1, RPL22L1, CD74, TMOD3, ANXA1, CYBB, CYBA, H3C14, ADAM28, S100A9, C3, HLA-DPA1, PARP14, OAS3, ANKRD9, FGD3, IFIT1, SERTAD1, GEM, IL33R, TOP2A, PEG3, C1QA, MT1B, PGPEP1L, FSTL1, S100A6, MCL1, SAA2, IL18, MS4A4A, BCL6, MYCBP, AIM2, S100A11, MAFF, PLEKHA4, STK40, SLAMF7, GPR4, TEX11, FPR2, TNFRSF6B, ASH1L, UBALD2, SERPING1, MAP3K20, PLAUR, MX1, RNASE2, C1QB, P3H3, TIPARP, GADD45A, SAT1, RGS10, NAGA, OR8I2, IL4I1, VDR, CEACAM3, UBE2L6, MAFB, IFITM2, TMED9, GSDMD, CMKLR1, SYK, BACH1, HNRNPF, DRAM1, HLA-F, CD63, GIMAP4, BTG1, POU3F2, KIFC1, FHOD1, PTAFR, VPS45, IER2, C11orf96, PFN1, HK3, SRGN, CSRNP1, IFIT3, DOCK8, ASIC1, ARPC1B, CSF3, TNFRSF10A, MICAL2, ISG15, MOB1A, APOC2, HAPLN1, CTSG, CALR, CLIC4, AFAP1L1, DOK1, MT2A, BIRC5, CHSY1, AEN, KCNQ2, MMP8, SFN, SIGLEC12, C1QC, MYOF, DAPP1, HLA-DRB5, CCL20, GIMAP8, HCST, MNDA, PPFIA2, KCTD12, HAP1, STAT2, TSPO, CD163, PYCARD, LRRC25, LIMD1, ABCC4, CCL7, LYPD6, PTGIR, ZFP36L2, STC1, HLA-DQA1, LHFPL2, IL13RA1, CNN3, LAPTM5, ATF3, RNF144B, SIGLEC9, FHIT, UCP2, TREM2, RHBDF2, H3C10, C2CD4B, PLSCR1, SIGLEC7, RAB13, HSD3B7, MS4A6A, FN1, EMP3, HSD17B7, HCK, CFI, SERPINB1, CTSC, AIG1, IFITM3, RELB, MIDN, FSCB, JUNB, ESCO2, TM7SF2, MGAT1, HILPDA, MS4A7, AIF1, FCGR1A, HLA-DQB1, SLC44A3, COL4A1, H2AC17, CA1, ICAM1, CSF1, BAX, LGALS9, ADM, GCKR, TIMP1, TNFAIP6, HLA-DMA, SDS, HAS2, SLC25A28, FBXL2, CD274, LPCAT2, HCLS1, SECTM1, COL22A1, CD68, C5AR1, IFI6, ANGPT2, GAB3, NTM, IRAK3, LAP3, NFKBIA, IFIT2, TUBA1C, SP110, ARHGDIB, GBP5, IER3, SLCO2B1, NABP1, PLVAP, TNFRSF10B, NFKBIZ, TRIB1, F11R, STEAP3, SERPINA3, HELZ2, MSN, S100A10, CASP8, CYTIP, ACSL1, SHMT2, ITGB3, B4GALT1, MVP, TUBB6, ZNF217, ISG20, TLR8, COX7A1, GBP1, LARP4, MTHFD2, BAG3, UBD, GPR65, CCR1, DHX58, YBX1, SLC25A19, BOC, LMO2, STXBP2, SPATA13, STAT3, IKBKE, CD14, SASH3, SH3BP2, GIMAP6, SCIN, LRRC75A, CD93, BTN3A1, SNX20, GNG5, FRRS1, RNASE6, CXCL1, MILR1, SAMSN1, SEMA3F, GPR34, OSMR, NAT16, NLRC4, TMBIM1, MT1X, FAM111A, IFRD2, PIK3AP1, ZFP36, HLX, YTHDF1

Column: 41598_2025_15242_MOESM1_ESM.xlsx-MEgreen-hgnc_symbol
Genes (757): SRGN, BAX, SAMSN1, NLRC5, ZC3HAV1, MAFF, ADAMTS9, FSTL1, GPAM, FYB1, HERC6, GALNT2, IL15RA, GPR160, HCST, YTHDC1, ABCC4, FAM111A, IL1B, LGALS3, ALDH16A1, TGIF1, PEG3, ALOX5AP, SERPINE1, RAD54B, TRIM22, SQOR, FHIT, SPP1, TEAD4, LMO2, CTSG, SLITRK4, SRCIN1, PTPRC, TNFAIP6, P2RY6, SHMT2, CCL2, SLC2A5, RHAG, IPO4, HLA-DQB1, ATF3, RNASE2, MYL12A, HSD17B7, ANKRD9, DEFA3, SLC4A1, HLA-DPB1, SAA1, IL18BP, ROM1, AOAH, SPATA13, SHC1, TNIP2, HERC5, FOS, DNAJB11, S100A9, DENND3, LIPG, VPS45, IFRD2, TNFRSF1B, ADAMTS1, ERBB4, INPP5D, MT1A, LRRC25, ITPRIPL2, FLII, TUBA1C, CNN1, CARD6, GCH1, TAPBP, SH3TC1, TLR2, SIGLEC10, APOC2, WNK3, CARD8, PNP, IL17RA, PIEZO1, COX15, GADD45A, DEPP1, CFI, PPP1R18, PML, TOP2A, ZNF217, PTAFR, HLA-G, FPR2, THEMIS2, H1-5, OR51L1, MPP3, TFPI2, SIGLEC8, MT1B, HLA-A, CDKN1A, ICAM1, CDCP1, PGPEP1L, RIN3, CMTM7, BCL6, BCL2A1, BACH1, LHFPL2, PDLIM1, CHSY1, HLA-DRB1, MELK, IL10RB, TMOD3, CYBA, BOC, UBE2L6, AIF1, PXDC1, TEK, SAA4, PFN1, IER3, IRF7, FCGBP, PLPP4, RPS6KA1, H3C14, CD300LF, LARP4, RSAD2, NTM, RNASE6, NAT16, WASF3, DSE, LAT2, LILRA3, CYTH4, KIAA0319, TMED9, USP18, PLVAP, OR8I2, COL22A1, GADD45B, SERPING1, OAS3, ASIC1, LPAR5, ZFP36, CD163, STAT5A, IL33R, CXCL8, F3, CEBPB, KLF12, SERTAD1, CASP4, DRAM1, STAT1, MYCBP, TLR8, PTP4A3, NUPR1, MS4A6A, NKX3-1, GPRC5A, GBP2, NIBAN1, NGFR, HLA-F, RHBDF2, EBI3, NCF4, BST2, SFN, ABHD5, APOC1, SINHCAF, PIK3CG, OR2T10, C1R, ABI3, S100A6, LCN2, FBXL2, RELA, BACE2, B4GALT4, MCL1, FES, PPFIA2, LY96, HLA-C, SAMD4A, LILRA2, MYH16, HLA-DMA, BRAF, SCIN, VASN, GBP1, EIF4A1, IKZF1, BTN3A1, SLC27A3, DEF6, FN1, CD14, TNIP3, CLCF1, HLA-E, DLL4, S100A10, BCL3, MPI, CD48, TMEM106A, CNN3, FERMT3, PSMB9, CCL3L3, KIFC1, ELK3, LIMK2, TPST1, CLDN5, SERPINA3, HGF, HELZ2, LAMC2, GMIP, UBD, VAV1, CST7, MNDA, FSTL3, LRRC75A, STC1, KLHL6, LRRC75B, DBP, MILR1, ARPC1B, MFSD2A, MS4A7, TIPARP, FBXO6, CXCL1, SIGLEC7, STK40, GNAI2, VAMP8, CA1, SIPA1, SAMD9L, MICU1, HIP1R, CMKLR1, RPS2, SLC16A3, SLAMF1, SYK, FCGR1A, DEFA4, MAP2K3, CGAS, CD300A, GPR34, DOCK2, RGS16, HELB, SALL2, HNRNPF, MYO1G, POU3F2, DOK1, MR1, MSR1, CXCL9, APBB1IP, MARCHF3, CSF1, P3H3, LAP3, SLC39A1, ZFP36L2, TNFRSF12A, LILRB3, LSP1, MIDN, TNFAIP3, C1S, AFAP1L1, S100A11, PRKCG, IL18, HLA-DQA1, CLIC1, TUBB6, C3, ZFP36L1, CYFIP1, LIMS1, SDS, PLCG2, ADAM28, STXBP2, GMFG, FNDC5, MYO7A, CALHM6, SOCS3, LYVE1, TRIM34, ISG15, TMBIM1, ANGPTL4, LCP2, IER2, NTRK2, SLC6A1, CSRNP1, CXCL2, SLC7A10, NFKBIZ, PSME1, GPX1, TRAPPC12, RPL22L1, ADM, TAP1, EMP3, DTX3L, WNT7A, VWA8, IL13RA1, IRF8, C1orf162, ANXA2, MTHFD2, BIRC3, S100A8, MT1M, ARID5A, VDR, SECTM1, ACSL1, CEACAM1, PYCARD, RAB20, SIGLEC14, LAIR1, BTG1, TGFB1, TRIB1, HCK, UCP2, CCL20, FPR1, HAPLN1, SERPINA1, IRF1, SERPINB1, HILPDA, FLI1, MYH9, CDV3, CD44, MICAL2, RAB32, PHF11, LCP1, CD274, LPCAT2, PLEK, IKBKE, FZD5, GIMAP6, FSCB, ISG20, VWA5A, DDX39A, SPI1, DERL2, IRF9, ITGB2, SAT1, ZNF106, SNX20, PTPN6, HDAC5, HLA-B, NAMPT, SLC50A1, CD40, CCL8, HMOX1, STAT2, ABCA1, LGALS9, FCAR, SH3BP2, CCL3, MFNG, SIGLEC9, ZNF662, RHOH, SLC11A1, CCL7, CHI3L2, IL18R1, CXCL3, GIMAP8, TAGLN2, IL1RN, HHEX, SLAMF8, RAB13, FHOD1, ZNF223, SLC7A7, GCKR, MYC, PYGL, PRSS58, PAPSS2, C3orf18, ITGA5, PDLIM4, IFI16, ARHGAP30, VCAM1, ZNF709, MICB, NCKAP1L, NEUROD6, SEMA3F, ECSCR, GPR84, HLA-DRA, S1PR3, RIPK2, NRROS, APOL6, C1QB, CDK1, COQ8B, F13A1, BCL6B, EMP1, OAS1, ESCO2, CALR, MX1, CSK, IGFLR1, PLA1A, SELE, PLSCR1, MAFB, JUNB, VWA1, C1QC, ITPKC, DUSP7, CSF3, IL1R1, SOD2, B4GALT1, HAS2, MAP3K20, C19orf38, YBX3, COLGALT1, AIG1, BAZ1A, NABP1, CD68, IFI30, RGS10, ITPR3, PLEKHA4, CASP10, CMTM3, CCR1, HLA-DPA1, NCOA2, C2CD4B, CMTM6, MSN, TM4SF1, FCGR2A, RDH10, PECAM1, SLCO2B1, PDPN, THBD, SLAMF7, TIMP1, AQP9, LYPD6, OR2T34, SP140L, DHX58, S100A3, ANXA1, SERPINH1, PLIN2, COL4A1, OLFM4, F11R, HPGDS, CD93, CD84, C1QA, ANO6, GSDMD, LAPTM5, RBM47, PTPN7, ZC3H12D, RELB, PSME2, IFITM3, TMPRSS3, PIK3AP1, IL6, YTHDF1, ADAP2, CYBB, GIMAP4, H2AC17, TLR1, ALOX5, TM7SF2, MT1X, KCNIP3, TMEM176B, PLP2, EFR3B, COX7A1, HLA-DQB2, MDGA2, OASL, ANXA5, IRAK3, KCTD12, GPR65, FLVCR2, PARP9, HK3, PLAUR, LST1, TNFRSF10C, ZC4H2, IFIT2, SP110, STAT3, IFI6, GEM, MT2A, ARHGDIB, CHI3L1, CNN2, SNRPA, HLA-DRB5, TFEC, SIGLEC1, MYD88, MOB1A, TNFRSF10B, PARVG, ITGB3, CCL4, CXCL11, CEP55, GIMAP2, LILRB1, HAP1, TRAF3IP2, TNFRSF6B, DAPP1, GAB3, SLC25A19, CASP5, PARP14, ADORA3, RGS1, OR8B4, TEX11, LTBR, DSC2, CD74, ASH1L, FAM184B, IFIT3, ADGRG7, CD53, IL4I1, SLC1A5, MVP, FABP5, FNDC3B, KCNQ2, C5AR1, BIN2, RGS5, RUNX1, SLA, S100A16, LIMD1, FCGR3A, KYNU, AEN, PSMB8, IFI44L, GNG5, H3C10, HAVCR2, IFIH1, PTX3, HLA-DRB4, DOK4, PIM1, LCK, SLC43A3, IFITM2, NXT1, RNASE3, APOL4, TGFBI, NXPH3, TSPO, AIM2, BCAS3, PCDH12, MTTP, NFKBIA, CD300C, SLC15A3, CYTL1, ARHGAP45, HCLS1, MS4A4A, MT1E, B2M, SASH3, RNF144B, LILRA4, LPAR6, EPSTI1, WFDC1, CTSC, PFKFB3, STAB1, TLR7, ADAMTSL4, DENND2D, ANGPT2, GBP3, TRIM47, DOCK8, CFB, CPVL, TNFRSF10A, TREM2, CCNL1, NFE2, PTGIR, S100A12, SLC44A3, C1RL, ITGAM, IL4R, NCF1, HMGA1, CD63, MYOF, MCOLN2, TOR4A, CASP1, MAP3K8, UBALD2, PLAC8, STEAP3, GBP5, SAA2, CASP8, EPM2A, MGAT1, ETV7, CDK2, OSMR, IL1A, ELANE, METRNL, SQSTM1, NFKB1, BIRC5, PARP12, BAG3, LILRB2, MLKL, CCL5, TP53, SPIN3, CSF1R, CD33, TMEM119, BTK, CYTIP, GPR4, WRAP53, NLRC4, RPLP0, FGD3, FCGR2C, HSD3B7, SCN2B, NAGA, C11orf96, IFITM1, CEACAM3, CLIC4, CXCL10, FRRS1, HLX, SIGLEC12, IFIT1, LYN, KCNN4, SLC25A28, RCSD1, MMP8, YBX1, ARL3, NFKB2, CARD16, VSIG4, VASP, GNA14, GRIK1, DTNA, TNFAIP2
